Paper: PMC7895754
Gene lists read by software from the paper's tables and supplementary files (Rummagene). Names were converted to human gene symbols, whatever the organism studied; row order is not kept.

Column: mmc3.xlsx-Unique_Species_ICs_and_Refs-Species_Name_protein_levels_unless_noted_otherwise
Caption: mechanistic details of model formulation are described in Transparent Methods and Tables S1 and **S2**  Table S2. Differential equations and initial conditions of all model nodes; related to figure 1
Genes (34): VEGFA, ACOD1, IL4, AKT1, JUN, IL6R, PTEN, PPARG, IRF4, IRF1, FLT1, IRF9, IRF5, IL10, CEBPB, STAT1, PDC, SOCS3, CXCL9, EGR2, AKT2, IFNGR1, IL10RA, ARG1, IRAK4, IL4R, STAT6, SOCS1, STAT3, CREB1, MAPK8, TRAF6, IL1R1, TNFAIP3
